Paper: PMC9795334
Gene lists read by software from the paper's tables and supplementary files (Rummagene). Names were converted to human gene symbols, whatever the organism studied; row order is not kept.

Column: mmc3.xlsx-Sheet1-Non-MolO
Caption: See also Tables S1 and **S2**  Table S2. HSPC-related gene set, related to Figure 4
Genes (72): AQP1 AQP9 ARHGAP27 ARHGAP5 ASF1B ASPM BIRC5 CACYBP CCNA2 CCNE2 CDCA8 CDK6 CENPF CENPH CENPI CKAP2 CKAP2L CSGALNACT1 DLGAP5 DTNBP1 GATA1 GJA1 GLIPR1 GP1BB GP5 GPD2 HMMR HSP90AA1 INTS2 ITGA2B KIF2C KIF4A KNSTRN MFSD2B MIS18BP1 MKI67 MUC13 NASP NCAPG NDRG1 NEK2 NKG7 NUF2 PA2G4 PBK PF4 PIMREG PLK1 RASA2 RASAL3 RNF168 RRM1 SAXO6 SDF2L1 SGO1 SGPP1 SH2D3C SH2D5 SHCBP1 SKA1 SLC22A3 SPAG5 SPC24 SPRED1 SYK TOP2A TOR1B TRIP13 UBE2C UHRF1 VPS18 YME1L1

Column: mmc3.xlsx-Sheet1-MolO
Caption: See also Tables S1 and **S2**  Table S2. HSPC-related gene set, related to Figure 4
Genes (28): CD82 CDKN1C CLDN10 CTSF FADS3 FGFR3 GIMAP1 GIMAP6 GSTM1 IFITM1 LIMD2 LTB LY6S MLLT3 NEIL2 NEO1 PDE1B PDZK1IP1 PROCR PTPN14 RAMP2 SMTNL1 SOX18 SQOR SULT1A1 TRIM47 UBL3 VWF

Column: mmc3.xlsx-Sheet1-HSC_3hr_UP
Caption: See also Tables S1 and **S2**  Table S2. HSPC-related gene set, related to Figure 4
Genes (190): AARS1 ABTB2 ACSL4 ACTR1B ACVR1 ADRB2 AFF1 ANO1 ANXA3 AR ARAP2 ARHGAP18 ARIH2 ARL5B ASB4 ASNS ATF3 B4GALT5 BCAT1 BCL2L11 BHLHE40 BMP2 C3AR1 CAMSAP2 CAP1 CARS1 CCN4 CD109 CD14 CD300LB CD36 CD53 CD86 CDKN1A CDS2 CHAC1 CHD7 CNN3 COQ10B CPEB2 CREM CRISP1 CRISP3 CSF1R CTTNBP2NL CXCL2 CXCL3 CXCL9 CYP51A1 DCSTAMP DOT1L DUSP5 EDA2R EDEM1 EGR2 EGR3 EHD1 EIF2S2 EMILIN2 EMP1 EMP2 ENAH ENDOD1 EPCAM ERRFI1 ETF1 F3 FERMT2 FGD6 FGL2 FLT1 FOSL1 FOSL2 FOXQ1 FST GADD45G GALNT3 GDPD3 GPT2 HAVCR2 HBEGF HERC6 HIF1A HIVEP2 HLX HMGCR HMGCS1 HS3ST1 HSD17B7 HSPA1A HSPA1B IDI1 IGF2BP2 IL10 IL13RA1 IL18RAP IL1R2 IL2RA IL33 IL6 INTS6 IRF4 IRF8 ITGAV JAK2 LANCL3 LGALS3 LIF LMNA LTF MAP2K3 MET METRNL MFSD2A MPO MSMO1 MTHFD2 NARS1 NEK6 NFIL3 NIPAL1 NKAIN1 NOCT NPTX1 NR4A1 NR4A2 NR4A3 OLR1 OSMR PANK3 PARVB PDK4 PHLDA1 PI4K2B PLAA PLAUR PLEK PLEK2 PMEPA1 PPP1R16B PRDM1 PTGS2 PTPRG PVR RABGEF1 RBM14 RNF19B S100A4 SC5D SCIN SDC4 SELP SERPINE1 SGK1 SGMS2 SLC15A3 SLC1A4 SLC7A1 SLC7A11 SLC7A3 SLC7A5 SOCS3 SPHK1 SPP1 SPRR1A SPSB1 SSR1 TAC1 TENT5A TES TGFBI TGM2 THBS1 TIMP1 TJP2 TM4SF1 TNFAIP8 TNFRSF11B TNFRSF12A TPBG TPM3 TPM4 TRIB3 TTC39B TTPAL TUBB6 USP36 VEGFA VLDLR ZSWIM6

Column: mmc3.xlsx-Sheet1-HSC_6hr_UP
Caption: See also Tables S1 and **S2**  Table S2. HSPC-related gene set, related to Figure 4
Genes (202): ABLIM1 ACTN1 ACTR1B ADAM12 ADAM8 ADCYAP1R1 AKAP6 ANGPTL2 ANKRD49 ANO1 APPBP2 ARHGAP18 ASNS BCAT1 BCL2L11 BHLHA15 BHLHE40 BRCA1 C3AR1 CAB39 CAMK4 CAMP CAMSAP2 CAP1 CCNE2 CD109 CD300LB CD36 CD53 CD68 CDCA7 CDKN1A CDS2 CENPE CENPI CENPK CHAD CHEK1 CISH CLEC10A CLEC4D CLNK CLTC CLU COL13A1 COL18A1 CREM CRISP1 CRISP3 CSDE1 CSF1R CSF2RB CTPS1 CTSG CTTNBP2NL CXCL3 CYP51A1 DEPDC1 DHCR24 DTL EDA2R EDEM1 EGR2 EGR3 EHD1 EIF2S2 EIF4A1 ELAVL1 EMILIN2 EML4 EMP1 EMP2 ENAH ENDOD1 EPCAM EPS8 ERLIN1 ERRFI1 ESCO2 ETF1 EXOC5 F2R F2RL2 FADS3 FDPS FERMT2 FKBP1A FLT1 FOSL1 FOSL2 FST FYTTD1 GAL GALNT3 GAN GDPD3 GREB1 GSN HARS1 HBEGF HIF1A HMGA2 HMGCR HMMR HS3ST1 HSPA1A ID2 IDE IL13RA1 IL2RA INTS6 IRF2BP2 IRF4 KCNK6 KIF20A KIF5B KNL1 KPNA2 LCN2 LEPR LGALS3 LMNA LOXL2 LPP LRP12 LRP8 LRR1 LTF MET MINPP1 MMP19 MPO MRPL15 MSN MTHFD2 MYO10 NEB NEK6 NFIL3 NLRP10 NOC3L NOCT NPNT NPTX1 NUP54 ORC1 PAK3 PARVB PCOLCE2 PHF14 PHF20L1 PI4K2B PIK3AP1 PIWIL2 PLAA PLEK2 PLS3 PLSCR1 PMEPA1 PSIP1 PTGS2 PTPRG PUS3 RAD18 RCC2 RUNX3 S100A4 S100A6 S100A8 SCARA3 SCIN SDC4 SERP1 SGMS2 SH3BGRL2 SKP2 SLC16A1 SLC35B1 SLC35G1 SLC39A10 SLC7A5 SLC7A6 SLFN12 SMC2 SPP1 SPRR1A SRSF1 SSR1 TENT5A TES TGFBI THBS1 TIMP1 TM4SF1 TMED2 TNFAIP8 TNFRSF11B TNFRSF12A TTPAL TUBB6 VLDLR XBP1

Column: mmc3.xlsx-Sheet1-HSC_12hr_UP
Caption: See also Tables S1 and **S2**  Table S2. HSPC-related gene set, related to Figure 4
Genes (206): ABLIM1 ACTN1 ACTR1B ADCYAP1R1 AGPAT5 ANGPTL2 ANKRD49 ANO1 APPBP2 ATP8B4 AURKB BACE2 BCAT1 BHLHE40 BPIFC BRCA1 C3AR1 CAB39 CAMP CAMSAP2 CAP1 CCND1 CCNE2 CD244 CD300LB CD36 CD48 CD53 CD68 CDC6 CDCA7 CDKN1A CDS2 CENPE CENPI CENPK CHAD CHEK1 CLNK CLSPN CLTC CLU COL18A1 CPSF2 CRISP1 CRISP3 CSDE1 CSF1R CSF2RB CSTF3 CTPS1 CTSG CYP51A1 DDX31 DEPDC1 DHCR24 DIS3 DKC1 DSCC1 DTL E2F7 E2F8 EGR2 EGR3 EIF4A1 ELAVL1 EMILIN2 EML4 ENAH ENDOD1 EPCAM ERLIN1 ESCO2 ETF1 EXOC5 FADS3 FEN1 FOSL1 FOSL2 FST GALNT3 GATM GDPD3 GREB1 GSN GSPT1 HARS1 HAUS2 HCFC2 HELLS HMGA2 HMMR HSPA1A HSPH1 IDE IL2RA INTS10 IRF2BP2 ISOC1 ITGAL KDM1A KIF11 KIF20A KIF5B KNL1 LCN2 LEPR LOXL2 LRP12 LRP8 LRR1 LTF MCM10 MEMO1 MET MINPP1 MLEC MPO MRPL15 MTHFD2 MTM1 MTO1 NASP NEK6 NHSL2 NOC3L NOC4L NOCT NOLC1 NOP56 NPTX1 NUP54 ORC1 PANK3 PARVB PI4K2B PIK3AP1 PIK3CD PITPNC1 PIWIL2 PLAA PLEK2 PLSCR1 PMEPA1 PODXL PRKAR2A PRPF38B PSIP1 PUS3 RAD18 RAD23B RAD51 RAD54L RCC2 RIF1 RRM2 RUNX3 S100A4 S100A6 S100A8 SARNP SBNO1 SCIN SEC23IP SEMA4A SERP1 SFXN2 SGO1 SH3BGRL2 SKP2 SLC16A1 SLC19A2 SLC35G1 SLC39A10 SLC4A1 SLC7A5 SLC7A6 SLCO4A1 SLFN12 SMC2 SNRPF SPP1 SRSF1 SRSF10 SSR1 TEX9 THBS1 TIMP1 TMED2 TMEM215 TMEM69 TNFAIP8 TNFRSF11B TNFSF11 TTPAL TUBB6 UCHL5 UHRF1 UMPS UNG USP2 USP37 VLDLR VPS54 XBP1 ZDHHC2

Column: mmc3.xlsx-Sheet1-HSC_24hr_UP
Caption: See also Tables S1 and **S2**  Table S2. HSPC-related gene set, related to Figure 4
Genes (205): ACTR1B ADCYAP1R1 ALG8 ANKRD49 ANLN API5 ARHGAP11A ASPM ATP8B4 AURKB BCAT1 BHLHE40 BPIFC BRCA1 BUB1 BUB1B CAB39 CAP1 CBX5 CCNA2 CCNB1 CCNE2 CCNF CD244 CDC20 CDC25C CDC6 CDCA5 CDCA7 CDCA8 CDK1 CDKN1A CDS2 CENPE CENPF CENPI CENPK CENPP CENPW CEP55 CHAD CHEK1 CKAP2L CLNK CLSPN COL18A1 CPSF2 CSDE1 CSF1R CTPS1 CTSG CYP51A1 DEPDC1 DEPDC1B DHCR24 DIS3 DNAJC21 DSCC1 DTL E2F7 E2F8 ECT2 EIF4A1 ELAVL1 EMILIN2 EML4 ENAH ENDOD1 ERI2 ESCO2 ESPL1 ETF1 FANCD2 FEN1 FIGNL1 G3BP2 GATM HARS1 HELLS HMGA2 HMGB2 HMMR HSPH1 IDE INCENP IPMK IRF2BP2 KIF11 KIF18A KIF18B KIF20A KIF20B KIF22 KIF2C KNL1 KNTC1 KPNA2 KPNA3 LEPR LRP12 LRP8 LRR1 LRRC59 MASTL MCM10 MELK MEMO1 METTL4 MINPP1 MKI67 MLEC MPHOSPH9 MPO MRPL15 MTHFD2 MTM1 MYBL2 MYL10 NASP NCAPG NCAPG2 NCAPH NDC1 NEK2 NHSL2 NOC4L NOCT NSL1 NUF2 NUP54 NUSAP1 ORC1 PANK3 PBK PDIK1L PI4K2B PLAA PLEK2 PLK1 PLK4 PLSCR1 PMEPA1 PODXL PRC1 PRKAR2A PRR11 PSIP1 RACGAP1 RAD18 RAD51 RAD51AP1 RAD54B RAD54L RANGAP1 RCC2 RRM2 RUNX3 S100A4 SBNO1 SCIN SELENOI SEMA4A SERP1 SERPINB2 SFXN2 SGO1 SGO2 SH3BGRL2 SHCBP1 SKA1 SKP2 SLC16A1 SLC19A2 SLC35G1 SLC39A10 SLC4A1 SLC7A5 SLC7A6 SLFN12 SMC2 SNRPF SPC25 SRSF1 SRSF10 SSR1 STIL TEX9 THBS1 TMEM69 TMPO TOP2A TPX2 TRIP13 TTK TUBA8 TUBB6 TYMS UBE2C UHRF1 UMPS USP37 VDAC1 VLDLR ZDHHC2 ZWILCH

Column: mmc3.xlsx-Sheet1-HSC_12hr_DOWN
Caption: See also Tables S1 and **S2**  Table S2. HSPC-related gene set, related to Figure 4
Genes (180): ABCA1 ABCG1 ADCY9 ALDH1A1 ALDOC AMPD3 ANG APOE ARHGAP26 ARMC3 ART4 BAZ2B BBS4 BDH2 BEX4 BGN BTG1 CAPSL CAVIN2 CCDC62 CCDC69 CCND3 CD38 CDKN1B CHCHD7 CHST15 CLCA1 CLDN5 CLEC1A CMPK2 CNRIP1 COQ8A CPXM1 DDX4 DENND1C DNAH1 DNTT DPP4 DUSP1 ELMO3 EPHX1 EPSTI1 EVL EXPH5 FABP4 FAP FBP1 FBXO32 FKBP7 FMO5 FOS GAB1 GBP2 GFI1 GM2A GPRIN2 GSAP GSTK1 GSTM1 GSTT1 H1-2 H2AC25 H2AZ2 H3-3B HACD4 HDAC11 HIGD1C HMG20A HMGN3 HOXB5 IER2 IFI44 IFIT1 IGF2R IL15 IL16 IRF6 ISLR ITIH5 JUN KAZALD1 KCNAB1 KLHL24 LBP LTB MAF MAMDC2 MAP2K5 MARCKS MPG MYH6 MYO1F NACA NAV2 NEIL1 NEO1 NFKBIA NFKBIZ NR1I3 NR3C2 NRXN1 NXNL2 OBSCN OSGEPL1 PABPC4L PATJ PDGFC PDGFD PDZK1IP1 PGR PHACTR2 PHLDB2 PIK3IP1 PINK1 PLXNC1 PML PNRC1 PPARGC1A PPM1K PRR15 PRTN3 PTN PTPN22 PYGM RAB37 RAB40B RAMP1 RARB RBP1 RCN2 REPS2 RGS1 RNASE4 RNASE6 RORA RPL13 RPL18 RPL36 RPL37A RPS10 RPS13 RPS15 RPS18 RPS24 RPS7 RPS9 RRAS RUNX1T1 SCAPER SELENBP1 SELENOM SERPINF1 SIK1 SLAMF1 SLC15A2 SLC25A53 SMPDL3A SPEG SPO11 SRGAP3 ST3GAL6 STXBP4 SULT1A1 TCP11L2 TLE2 TLE6 TMEM140 TMEM191C TNIK TRAPPC9 TSLP TSPAN32 UNC45B VCAM1 VNN1 VPREB1 VWF ZC3H6 ZFAND5 ZFP36

Column: mmc3.xlsx-Sheet1-HSC_24hr_DOWN
Caption: See also Tables S1 and **S2**  Table S2. HSPC-related gene set, related to Figure 4
Genes (179): ABCA1 ABCG1 ADAR ADCY9 AFAP1L1 AKR1B10 ALDH1A1 ANG APOE ARHGAP26 ART4 ATP13A2 B2M BAZ2B BBS4 BGN BMF BTG1 CAMK2D CAVIN2 CCDC69 CCND3 CD79B CDHR4 CHCHD7 CLCA1 CLCF1 CLEC1A CNRIP1 COQ8A CORO7 CTSF DENND1C DNTT DUSP1 DUSP2 EPSTI1 EXPH5 EYA2 FABP4 FAP FBXO32 FMO5 FOS GBP2 GFI1 GIMAP5 GIMAP6 GM2A GSAP GSTM1 H1-2 H2AC25 H2AZ2 H3-3B HACD4 HDAC11 HIGD1C HMG20A HMGN3 HOXB5 IER2 IFI44 IFIT1 IGDCC4 IGF1 IGF2R IL15 IL16 IL18 IRF6 ISLR JCHAIN JUN KAZALD1 KLF12 KLHL24 LBP LST1 LTB LTBP3 MAF MAMDC2 MGST1 MLLT3 MPG MSI2 MXD4 MYO1F N4BP2L1 NAV2 NCEH1 NEO1 NFKBIA NFKBIZ NPR2 NR3C2 NRXN1 NXNL2 OBSCN OSGEPL1 PABPC4L PAFAH1B3 PATJ PDE4B PDGFC PDGFD PDZK1IP1 PHLDB2 PIK3IP1 PINK1 PLXNC1 PML PNRC1 PPARGC1A PROCR PRR15 PRTN3 RAB37 RAB40B RAB43 RAB6B RAMP1 RARB RBM5 RBP1 RCN2 REPS2 RGS1 RMDN1 RNASE6 ROBO4 RORA RPL13 RPL18 RPL37A RPS10 RPS15 RPS18 RPS19 RPS24 RPS7 RPS9 RRAS RRM2B RSAD2 RUNX1T1 RWDD3 SCAPER SELENBP1 SELENOP SERPINF1 SIK1 SLAMF1 SLC15A2 SLC66A3 SMPDL3A SPEG SPO11 ST3GAL6 STXBP4 SULT1A1 TCP11L2 TLE2 TMEM140 TNIK TRIM47 TSLP TSPAN32 UBA7 UNC45B UPP1 VCAM1 VDR VNN1 VPREB1 ZC3H6 ZFAND5 ZFP36

Column: mmc3.xlsx-Sheet1-HSC_3hr_DOWN
Caption: See also Tables S1 and **S2**  Table S2. HSPC-related gene set, related to Figure 4
Genes (213): ACOT1 ACOT13 ACYP1 ADCY9 ADGRG1 AFAP1L1 AKR1B10 ALDH6A1 ANG ANGPT1 ANP32A APPL2 ARHGAP26 ARHGAP45 ARRB1 ART4 ATP13A2 ATP23 BDH2 BPHL BRD8 CAVIN2 CBFA2T3 CBR4 CCDC69 CCND3 CD27 CD79B CELF2 CEP97 CHCHD7 CLEC1A CMTM7 CNPY4 CNRIP1 COQ8A CORO7 CRISPLD1 CRYZ DAPP1 DBP DEPTOR DGKG DIO2 DIPK1B DNMT3B DNTT DPP4 DUT DYNC2LI1 EHBP1 EMILIN1 FHL1 FKBP7 FMO5 FOXRED2 GALM GALNT12 GFI1 GIMAP1 GM2A GMPR GRN GSAP GULP1 H2AC25 H2AZ2 H2BC21 H3-3B HACD4 HAGHL HDAC11 HIGD1C HLF HMGN3 HNMT HS1BP3 IGDCC4 IGF1 IGF1R IKBIP IL15 IL16 IMPA2 IPO11 ISLR ITGA4 ITIH5 ITSN1 KAZALD1 KCTD1 KCTD14 KIT KIZ KLHL13 LAIR1 LRRCC1 LRRN4 LST1 LTB LYL1 MAMDC2 MANSC1 MCCC1 MCEE METTL8 MMRN1 MTERF2 MYB MYO1F NCEH1 NDN NDRG3 NEIL1 NEO1 NFE2 NICN1 NXNL2 OBSCN P3H3 P4HTM PABPC4L PAFAH1B3 PAFAH2 PAQR7 PATJ PATZ1 PCBD2 PDK1 PER3 PFKL PGR PHACTR2 PHLDA2 PHLDB2 PHPT1 PIK3IP1 PINK1 PLP1 PLSCR4 PLXNC1 PPARGC1A PRDM16 PRDX6 PRKD2 PRKRA PRR15 PRTN3 PSMA8 PSMD13 PTPN18 PYCARD RAB27B RAB37 RAB38 RAB40B RAB6B RAMP1 RAPGEF3 RARB RASSF4 RBL2 RBP1 RCBTB2 RCN2 RGS18 RIPOR2 RNASE4 RNASE6 RNF144B RPS6KA5 RUNX1T1 RWDD3 SASH3 SCAPER SCRN3 SELENBP1 SIK1 SIRT3 SIRT5 SLC14A1 SLC22A3 SLC68A1 SLC6A15 SNAP47 SOX4 SOX6 SPEG SPNS2 SPO11 SSBP2 ST3GAL6 SULT1A1 TCEAL1 TEK TERT TET1 TIMP2 TMEM176A TMEM205 TNIK TRAPPC9 TRIM47 TRIM65 TRPC6 TSPAN32 TTC8 TTLL1 UNG VAMP5 VNN1 VPREB1 ZFAND1

Column: mmc3.xlsx-Sheet1-HSC_6hr_DOWN
Caption: See also Tables S1 and **S2**  Table S2. HSPC-related gene set, related to Figure 4
Genes (185): ABCA1 ABCG1 ADAM22 ADCY9 AFG2A AKR1B10 ALDH1A1 ALDOC AMPD3 ANG APOE ARHGAP26 ARMC3 ART4 ATP11C ATP13A2 ATP8A1 BAZ2B BDH2 BEX4 BGN BRD8 CALHM6 CAPSL CAVIN2 CCDC62 CCDC69 CCND3 CD27 CDKN1B CHCHD7 CHST15 CLCA1 CLEC1A CLEC2D CMPK2 CNRIP1 COQ8A CORO7 CPXM1 DDX4 DENND1C DHRS3 DIO2 DNAH1 DNTT DPP4 DUSP1 ELMO3 EPHX1 EPSTI1 EVL EXPH5 FAP FBP1 FHL1 FKBP7 FMO5 FOS GALM GFI1 GM2A GPRIN2 GSAP GSTK1 GSTM1 GSTT1 H2AC25 H2AZ2 H3-3B HACD4 HDAC11 HIGD1C HOXB5 IER2 IFI44 IFIT1 IGF2R IGFBP4 IL15 IL16 INTS6L ISLR ITGA4 ITIH5 JUN KAZALD1 KLF12 KLHL24 LST1 LTB MAMDC2 MAP2K5 MAPK12 MARCKS MCEE MEIS1 MGST2 MYO1F NAV2 NDRG1 NEFH NEIL1 NEO1 NFKBIA NFKBIZ NR3C2 NRXN1 NXNL2 OBSCN OSGEPL1 P3H3 PABPC4L PDZK1IP1 PER3 PHLDB2 PIK3IP1 PINK1 PLCL1 PLXNC1 PML PPARGC1A PRDX6 PRR15 PRTN3 PTPN18 PTPN22 PYGM RAB17 RAB37 RAB40B RAMP1 RARB RASSF4 RBM5 RBP1 RCN2 REC8 REPS2 RNASE4 RNASE6 RORA RPL13 RPL18 RPL37A RPS10 RPS15 RPS19 RPS24 RPS7 RRM2B RUNX1T1 SCAPER SELENBP1 SELENOM SIK1 SIRT3 SLAMF1 SMPDL3A SOX6 SPEG SPO11 SRGAP3 ST3GAL6 STXBP4 SULT1A1 SUPT16H SYNE2 THBD TIMP2 TLE2 TLE6 TMEM191C TNIK TRIM47 TSC22D3 TSLP TSPAN32 UNC45B VNN1 VPREB1 VWF ZBTB20 ZC3H6 ZFAND5

Column: mmc3.xlsx-Sheet1-HSC_vs_MPP_UP
Caption: See also Tables S1 and **S2**  Table S2. HSPC-related gene set, related to Figure 4
Genes (196): ABCA5 ACP3 ADGRG2 AHNAK AHSP AK1 ALDH1A1 AMPD3 ANKRD33B APBB1 AQP1 ART4 BANK1 BEST1 BEX4 CALML4 CARD10 CAVIN2 CBR3 CD38 CD74 CDKN1C CHCHD7 CHD7 CISH CLCA1 CLDN5 CLEC14A CLEC1A CLIP3 CLU COQ8A CORO2B CPLX2 CPNE8 CRYAB CTNNAL1 CTSH DIXDC1 ECSCR EGR1 EHD3 ENAH EPAS1 ERMAP EVC EVC2 EXPH5 FADS3 FAM110C FAM171B FAP FGD5 FHL1 FSCN1 FSTL1 GDA GHR GIMAP4 GNAI1 GPRIN2 GSTT1 HACD4 HIF3A HOPX HOXB5 IGDCC4 IGF1 IGF2BP2 IGF2R IKZF4 IL4 IL7R INHA IRF6 ITSN1 JAM2 JAM3 JCHAIN KAZALD1 KLF1 KLHL13 KLHL4 KLRD1 KRT7 KRT8 LANCL3 LDHD LGR4 LHCGR MAPK12 MBOAT2 MEIS2 MLLT3 MPDZ MYH10 MYH6 NBEA NCKAP1 NDN NDRG4 NEO1 NINL NKX2-3 NR1I3 NR3C2 NRK NTF4 NUDT11 NUPR1 NXPE2 NXPE4 OBSCN OBSL1 OSGIN1 PABPC4L PDE2A PDGFC PDGFD PDK4 PDZK1IP1 PFN2 PGR PKP2 PLAGL1 PLCL1 PLK2 PLSCR2 PLXDC2 PORCN POU2AF1 PPP1R16B PREX2 PRKCB PRKD1 PRNP PROS1 PRR15 PTK2 PTPN14 PWWP3B PYGM RARB REPS2 RHBDF1 RHOJ RIPPLY3 RNF208 RORA RTKN RUNX1T1 RYK SBF2 SCRN1 SDC2 SDC4 SELENOM SEMA4F SEMA7A SFRP1 SH3YL1 SHROOM3 SLAMF1 SLC15A2 SLC16A2 SLC6A15 SMAGP SOCS2 SPIRE1 SQOR ST3GAL6 STOX2 SULT1A1 TCF7L1 TENT5C TGM2 TINAGL1 TLCD4 TMTC2 TNS2 TRAF1 TRIB3 TRIM47 TRPC6 TSPAN8 TULP3 UNC13B UNC45B UPP1 VNN1 VPREB1 VWF WFDC2 WTIP ZFP37 ZG16

Column: mmc3.xlsx-Sheet1-HSC_vs_MPP_down
Caption: See also Tables S1 and **S2**  Table S2. HSPC-related gene set, related to Figure 4
Genes (198): ADGRG3 ANLN APCDD1 ARHGAP11A ASPM ATAD5 ATP8B4 AURKA AURKB BIN1 BIRC5 BPIFC BRCA1 BTLA BTNL9 BUB1 BUB1B CBX5 CCNA2 CCNB1 CCNB2 CCNE2 CCNF CD244 CD34 CD48 CD52 CDC25C CDCA3 CDCA5 CDCA7 CDCA8 CDK1 CDK6 CDKN2C CDKN3 CDT1 CENPE CENPF CENPH CENPI CENPK CENPM CENPN CENPP CEP55 CHDH CHEK1 CIT CKAP2 CKAP2L CKS1B CLEC10A CLEC4D CLEC4E CLNK CLSPN CPA3 CSF1R CST7 CTSG DEPDC1 DEPDC1B DHFR DLGAP5 DNAJC6 DNMT1 DSCC1 DTL E2F1 E2F7 E2F8 ECT2 EME1 EMID1 EMILIN2 ERCC6L ESPL1 EXO1 FANCI FCGR2B FFAR2 FGF3 FIGNL1 FLT3 FUT7 GGT5 GINS2 H3C1 HDC HELLS HK3 HMGA2 HMMR HNF4A IGFBP4 IL18RAP INCENP ITGAL KCNK12 KIF11 KIF18B KIF20A KIF22 KIF2C KIF4A KNL1 KNTC1 LIG1 LPCAT2 LRR1 LYPD6B MC5R MCM10 MCM3 MCM5 MCM7 MELK MKI67 MPO MS4A3 MTHFD2 MYBL2 NCAPD2 NCAPG NCAPH NDC80 NEIL3 NEK2 NKG7 NLRC3 NRM NSL1 NT5DC2 NUF2 NUSAP1 ORC1 PBK PDGFRB PIMREG PKIB PLAC8 PLEK PLK1 PLK4 PRC1 PRIM1 RAB44 RAD51 RAD51AP1 RAD54B RAD54L RRM1 RRM2 RUNX3 S1PR3 SATB1 SELL SGO1 SGO2 SH2D5 SHCBP1 SIGLEC5 SLC22A3 SLC7A5 SLC9A9 SLCO3A1 SMC2 SPAG5 SPC24 SPC25 SPDL1 SPNS3 SPSB4 STIL STX3 SYNPO2 TACC3 TCF19 TENT5A TIMELESS TIPE2 TK1 TM6SF1 TMPRSS3 TOP2A TPX2 TSPOAP1 TTK TUBA8 TYMS TYROBP UBE2C UHRF1 UNG USP1 VLDLR ZWILCH

Column: mmc3.xlsx-Sheet1-Meg_HSC_specific_notEry_GMP_CLP
Caption: See also Tables S1 and **S2**  Table S2. HSPC-related gene set, related to Figure 4
Genes (95): ALS2 ALS2CL ANKRD29 ARMC7 ATP11A BATF2 BPTF BTC CALML4 CAVIN2 CC2D2A CD274 CDCP1 CNTRL CSGALNACT1 CTNNAL1 CUEDC1 DAB2IP DLG3 EDAR EIF3C EPS8L1 ESAM EXOC3L2 FADS1 FAM110C FAM193A FHL1 FRY FZD8 GATA2 GNAQ GNG11 GOLGA4 GP9 GPR146 GUCY1A1 GULP1 HSPA12B IL27RA ITGA2B LETM2 LUZP1 MECOM MIB2 MICALL2 MPL MTCL2 MYLK NSMF P2RX1 P3H3 PBX1 PDZK1IP1 PJA1 PLSCR4 PPBP PPP1R3D PRDM11 PRKCQ PRKG1 PRMT2 PROS1 RAB27B RAI14 RHOF RO60 RRM2B S100A13 SASH1 SCARF1 SELP SGCE SHROOM4 SLAMF1 SNX6 SOX6 SP110 SRGAP3 SYDE1 TBC1D32 TEK TGM2 TIE1 TMEM158 TPST2 TREML1 TRIM47 TRPC6 UBE2E2 VASH1 VLDLR VPS13A YWHAZ ZFP14

Column: mmc3.xlsx-Sheet1-HSC_16hr_serum_UP
Caption: See also Tables S1 and **S2**  Table S2. HSPC-related gene set, related to Figure 4
Genes (244): AARSD1 ADK ADSL AGPAT5 AHCY AIMP2 AKAP10 ANKLE1 APOO ARHGAP11A ASF1B ASNS ATAD3A ATF6B B4GALT5 BCL2L1 BEND3 BIRC5 BLM BRI3BP BRIP1 BYSL CAND1 CCDC124 CCNB1 CCND1 CD53 CDC20 CDC6 CDCA3 CDCA8 CDK1 CENPK CFP CGAS CHTF18 CIDEB CINP CMC2 CMSS1 COA4 COX11 CSF2RB CTPS1 CYCS DCTPP1 DDX49 DHRS13 DIS3 DLGAP5 DND1 DNPH1 DUT EEF1E1 EIF2D ELOVL1 ENDOD1 ENTPD4 EXO1 EXOSC1 EXOSC6 FASTKD3 FEN1 FIGNL1 GART GEM GEMIN4 GINS1 GLIPR1 GMNN GRPEL1 GSN H1-1 H1-4 H2AC4 H3C3 H4C3 HMOX1 HRAS IDH3A IL12RB2 INCENP INTS11 INTS4 ITPRIPL1 IWS1 KATNBL1 KIF20A KIF20B KIF22 KNL1 KNTC1 KPNA2 KPNA3 L2HGDH LAP3 LAT2 LCORL LPAR2 LRRC59 LSM2 LYAR MACROH2A1 MDN1 ME2 MEMO1 MIF MRPL12 MRPL15 MRPL20 MRPL51 MRPS12 MRPS18B MRPS2 MTCH2 MTFP1 MTHFD1L MTHFD2 MTRF1 MYBL2 MYG1 MYO1E NAA50 NCBP1 NDUFAF4 NDUFAF6 NEK6 NHP2 NKAIN1 NME1 NOC4L NOP14 NPTN NQO1 NUBP1 NUDC NUP37 NUP43 NUP58 NVL OAS3 OBI1 OLA1 OXNAD1 PBDC1 PDCD2L PEG10 PFDN4 PGK1 PHB1 PIK3AP1 PLAGL1 PLK1 PLP2 PLSCR1 PLSCR2 POLE2 POLQ PPAT PPID PPP1R14B PRMT7 PRPF31 PRRG1 PRRG4 PSMC3IP PSMD12 PSMD13 PSMD14 RACGAP1 RAD51 RAD54L RANBP1 RBM28 RECQL RECQL4 REXO2 RFC4 RNASEH2A RPA1 RPRD1A RPSA RRM2 RTN4IP1 S100A4 S100A6 SAR1B SCAMP3 SCO2 SDF2L1 SGF29 SGO1 SHCBP1 SKP2 SLC19A1 SLC1A5 SLC25A5 SLC29A1 SLC7A5 SLCO4A1 SMC4 SNRNP35 SPC25 SPIDR SRM SRPRB SRSF10 ST3GAL5 ST6GALNAC4 STAP1 TACC3 THAP7 TIMM13 TIMM21 TIMM50 TIPIN TK1 TMEM109 TMEM238 TMEM97 TOMM40 TOMM70 TPX2 TRIP13 TRUB1 TRUB2 TSEN2 TTI2 TTLL5 TUBA1B TUBA8 TUBB UBASH3B UBE2C UBE2M UHRF1 UMPS USP14 UTP20 UXT WDR74 WDR75 WDR77 YDJC

Column: mmc3.xlsx-Sheet1-HSC_16hr_serum_DOWN
Caption: See also Tables S1 and **S2**  Table S2. HSPC-related gene set, related to Figure 4
Genes (233): ABHD15 ADAMTS1 ADAP2 ALDH6A1 ALDOC AMACR ANKRD50 AP4E1 APH1B APOE ARMCX1 ART4 ATF3 ATG10 ATOSA ATP2B4 AUH AUTS2 BCL6 BGN BNIP3L BTG1 CALCOCO1 CAMK2A CASTOR2 CASZ1 CATSPERD CBLB CBY1 CCL4 CCM2L CCNL1 CCNT1 CD69 CDKN1B CHD2 CLEC10A CLEC1A CLIP3 COQ8A CRISPLD1 CSNK1E CSRNP1 CTSF CYP26B1 CYSLTR2 DAB2IP DCX DDAH2 DDIT4 DENND1C DNAJB9 DPH3 DTX3 DUSP1 DUSP10 DUSP2 DUSP4 E2F5 EFCC1 EFR3A EGR1 ENHO EPC1 EYA2 FAM110A FAM181B FAM89A FBXO10 FHIP1B FLRT3 FMO5 FOSB FOSL2 FRAT1 FRAT2 FUCA2 FZD5 GAB1 GADD45A GADD45G GALT GDF15 GFI1 GHR GMFG GNA13 GNAS GPRASP2 GPRC5B GRIK5 GRM4 GSAP H1-2 H2AZ2 HES1 HHAT HIF3A HOXA5 HOXA6 HOXB5 HSPA2 HSPB1 IER2 IER3 IGF1 IGF2R IGSF10 INSL5 IQCK IRF2BPL IRF6 JMJD1C JUN JUNB JUND KAZALD1 KDM5B KDM7A KLF12 KLF2 KLF6 KYAT1 LENG8 LTBP3 MAFF MAML3 MAP1LC3A MAP2K6 MDGA1 MED29 MTSS2 MYOM1 MYOM2 NEIL2 NFKBIA NFKBIZ NQO2 NR3C1 NR4A1 NR4A2 NRXN1 OLAH PAFAH2 PBXIP1 PDE4B PDHB PDK4 PDZK1IP1 PER1 PEX11G PGF PGM3 PIGV PIK3IP1 PINK1 PLEKHO2 PLK2 PMEL PNRC1 POLG2 PPFIBP2 PPP1R10 PPP1R15A PPP3CC PRMT2 PRR15 PRTN3 PYGL RAB3A RAB40C RAD9B RCSD1 RDM1 REC8 RGCC RGS1 RGS2 RGS9 RHOB RIN3 RIPPLY3 RNASE6 RORA RSRC2 RXYLT1 S1PR1 SACK1E SAT1 SELENBP1 SELENOP SERPINF1 SIK1 SLC18A2 SLC8A1 SLC9A7 SMIM24 SNX29 SOCS3 SPRY1 SPTY2D1 SRGAP3 ST8SIA2 STK17B SULT1A1 SYT11 TAF7 TCEAL1 TET1 TIMM10B TIPARP TLE2 TMEM184A TMEM191C TNFAIP3 TOB1 TOM1L2 TPM3 TREML1 TRIM47 TSC22D3 TUFT1 ULK1 VAMP4 VEGFA WDR11 YPEL3 YPEL5 ZC3H12A ZCCHC24 ZFP30 ZFP36 ZFP36L1

Column: mmc3.xlsx-Sheet1-HSC_E15_VS_ADULT_UP
Caption: See also Tables S1 and **S2**  Table S2. HSPC-related gene set, related to Figure 4
Genes (147): ACER3 ACP5 ACTL6A ADARB2 AMT ASPRV1 AURKA AURKB BANK1 BCAT2 BOK BORA BTBD3 CALCRL CALM1 CAMK1G CCNB1 CD34 CD48 CD53 CDH5 CDK1 CENPA CFP CKS1B CKS2 CLEC4E CNN3 COL18A1 CRISPLD2 CSRP2 CTNNAL1 CXCR3 DCAKD DDX4 DERA DGLUCY DKK1 DLK1 DNMT3A DNMT3B DOK2 DUSP22 DUSP3 EBI3 ECSCR FABP5 FN1 FSTL1 G3BP2 GAPT GCK GEM GLA GRAP HMGA1 HMGA2 HMGB2 HMGN2 ID1 ID3 IGF1 IGF2BP1 IGF2BP2 IGF2BP3 IKZF2 IL9R ITGAL ITPRIPL1 JAM3 KIF2C KMO KPNA2 LGALS1 LHFPL1 LIN28B LPAR1 LRRC25 LRRC32 MAGED2 MFAP2 MGST3 MPO MSRB3 MYO7A NASP NREP NRROS NUDCD2 OCLN P2RY13 PABPC1L PABPC4L PCLAF PDGFB PFKFB1 PIK3R6 POSTN PPP4C PTGR1 RAET1E RAP2C RASGRP3 RASIP1 RASSF9 RBMXL1 RBP1 RBP2 SAMSN1 SDC1 SEPHS1 SEPTIN10 SESN1 SHE SINHCAF SKP2 SLC18A1 SLIT2 SMOC1 SMS SNAP23 SNRNP25 SNX2 SORCS2 SPAAR ST8SIA1 ST8SIA4 TARBP2 TDG TENM4 TES THSD1 TM6SF1 TMEM151B TNFRSF25 TNNI2 TPM4 TPSB2 TRIP13 TSPAN14 TSPAN2 TSPAN6 TTPA TYROBP UBE2C VAMP3 ZCCHC3

Column: mmc3.xlsx-Sheet1-HSC_E15_VS_ADULT_DOWN
Caption: See also Tables S1 and **S2**  Table S2. HSPC-related gene set, related to Figure 4
Genes (226): ABHD15 AFF3 AIG1 AKAP13 ALCAM ALDH1A1 ANKRD12 ANKRD33B ANXA1 ANXA2 ANXA5 ARAP2 ARHGEF12 ARID1B ART4 ATP2B4 AXL B2M B3GNT5 BAG3 BCL2 BDH2 BGN BHLHE40 BLVRB CADPS2 CASP1 CAVIN1 CCDC149 CCL19 CCL5 CD163 CD300A CD302 CD72 CD74 CD96 CDKN2C CHAD CIMAP1B CISH CLEC1A CLNK CNGB1 COBLL1 COQ8A CORO2A CPNE2 CPNE8 CPT1A CREBL2 CRIP1 CRIP2 CSGALNACT1 CTSD CTSS CUX1 CXCR4 CYSLTR2 DDIT3 DEF8 DGKG DIAPH1 DIPK1B DKKL1 DNAJC6 DOK1 DTNBP1 EEF2K EGR1 ENPP5 EPB41L4B EPHX1 ERP27 ESR1 FAM219B FBP1 FBXO9 FCGRT FOXRED2 FUT7 FXYD5 GALNT6 GBP2 GBP6 GBP7 GCLM GDA GLIPR1 GNGT2 GPR65 GPX7 GSTT1 HCST HDGFL3 HEMGN HMOX1 HSPA4L IFI27 IFI44 IGIP IL18 IL18BP INSL6 IRF1 ISG20 ITGAV ITGB3 ITPR2 ITSN1 JADE2 KHK KLF9 KRT18 LAIR1 LAT LEPROTL1 LHCGR LPIN1 LTBP3 LY6E MAP3K5 MAPK12 MDGA1 MLEC MTCL2 MTFR1L MUC13 MYC MYL10 MYL12A MYL12B MYOF NAPSA NCEH1 NCOA1 NDRG1 NFATC2 NFIA NFIC NFIX NINJ1 NKG7 NR1I4 NUPR1 NWD1 OAS3 OSBPL1A OTOS P2RY14 PADI4 PAQR7 PCGF5 PF4 PHACTR1 PITPNM1 PKP3 PLSCR2 PLSCR4 PLXDC2 PRKCE PSMB8 PSMB9 PTN PURA PXYLP1 QSOX1 RAB37 RABGAP1L RASGEF1B RBBP6 RGS1 RNF180 RPL14 RPL21 RRBP1 RTL8C RUNX2 RUNX3 S100A1 S100A6 SAMD12 SCAPER SDC2 SDC4 SDSL SLC22A3 SLC24A5 SLC66A3 SLC7A4 SMARCA2 SMIM5 SORD SOX6 SP100 SPN SPNS3 SQOR ST3GAL1 ST7 STXBP5 SULT1A1 SUSD3 TAP1 TBC1D2B TFR2 TLE6 TMEM176A TMEM176B TMEM40 TNFSF10 TNIP3 TNS1 TNS2 TNS3 TRIM56 TSC22D3 TSHZ1 TXNIP UPP1 USE1 VAMP8 VCAM1 VNN1 ZBP1 ZBTB20
